Gene lists read by software from the paper's tables and supplementary files (Rummagene). Names were converted to human gene symbols, whatever the organism studied; row order is not kept.

Genes (27): APAF1 BIRC3 CASP3 CASP7 CASP8 CYCS FOS IKBKE JUN LTA MAP2K4 MAP3K14 MAP4K2 NAIP NFKB1 NFKB2 NFKBIA NFKBIB NFKBID NFKBIE PAK1 PAK3 RIPK1 TNF TNFAIP3 TNFRSF1B TRAF1
Column: elife-46677-supp2.xlsx-Sheet1-Table_S2_Genes_regulated_by_TNFɑ_signaling_in_Adult_Naive_Resolved_and_Sensitized_mice_infected_with_UPEC_for_3_5_6_or_24_hpi_compared_to_mock_infection
Caption: Resolved mice, neither of which showed evidence of TNFR pathway activation at 24 hpi (**Supplementary file 2**)  Genes regulated by TNFɑ signaling in Adult Naive, Resolved, and Sensitized mice infected with UPEC for 3.5, 6, or 24 hpi, compared to mock infection.‘Expr Log Ratio”indicates expression log2 fold change; ‘Expr p-value’ indicates expression-adjusted P value; and the cut off for P value of enrichment is 0.05 or -log10(P value) of 1.3

Paper: PMC6701943
